Paper: PMC5773658 (part 2 of 3)
Gene lists read by software from the paper's tables and supplementary files (Rummagene). Names were converted to human gene symbols, whatever the organism studied; row order is not kept.

Column: 401_2017_1783_MOESM3_ESM.xlsx-Online_Resource_3-Unnamed_8
Caption: Supplementary material 3 (XLSX 208 kb)
Genes (1098): A2ML1, A4GALT, ABAT, ABCA4, ABCC5, ABCG4, ABLIM2, ABLIM3, ABR, ACOXL, ACSBG2, ACSF3, ACSL1, ACSL6, ACSS1, ACVR1B, ACVR1C, ADAM11, ADAM12, ADAMTS1, ADAMTS16, ADAMTS8, ADAMTSL2, ADAP2, ADARB1, ADCY5, ADGRD2, ADGRE2, ADIPOQ, ADORA2A, ADRA1D, AFAP1L1, AFF3, AGBL1, AGBL3, AGBL4, AHSG, AIF1L, AK5, AK7, AK8, AKAP6, AKR1C3, ALDH1B1, ALK, ALLC, ALMS1, ALOX12B, ALPL, ALX4, AMOTL2, ANG, ANK1, ANKFN1, ANKRD10, ANKRD29, ANKRD31, ANKRD35, ANKS1B, ANKS6, ANO1, ANO4, ANTXR1, AOAH, AP3B2, APBA1, APBB1IP, APLN, APOBEC3B, AQP7, ARC, ARFGEF3, ARHGAP15, ARHGAP22, ARHGAP40, ARHGAP44, ARHGAP6, ARHGEF7, ARID3B, ARRDC4, ARSG, ART5, ARVCF, ASIC2, ASRGL1, ASTN2, ATF3, ATOH1, ATP1A3, ATP2A3, ATP2B2, ATP4A, ATP6V1C2, ATXN10, AXDND1, AXIN2, B3GAT2, B3GLCT, B4GALNT4, BAHCC1, BAIAP2L1, BARHL1, BARHL2, BCAS1, BCL11B, BCL7A, BDH1, BDNF, BEAN1, BIN1, BMPER, BRD1, BRD3, BRD3OS, BRD7, BSN, BSX, C17orf67, C1QTNF6, C2CD4C, C2orf72, C3orf18, C3orf70, C3orf80, CACNA1C, CACNA1F, CACNA1H, CACNA2D3, CADPS, CALCOCO1, CAMK1D, CAMTA1, CAPZA2, CARMIL2, CATSPERE, CATSPERG, CBX8, CCDC149, CCDC42, CCDC69, CCDC71L, CCDC73, CCDC86, CCKBR, CCL25, CCM2L, CCN4, CCNA1, CCND1, CCND2, CCZ1B, CD247, CD276, CD38, CD82, CDC42BPG, CDH13, CDH15, CDH5, CDK5R2, CDKN1C, CDKN3, CDX2, CEBPG, CELF4, CELF5, CELSR1, CEP170B, CEP72, CEP85, CFAP20, CFAP221, CFAP61, CFAP65, CFAP77, CHCHD3, CHMP6, CHST8, CHSY3, CIITA, CIMIP2C, CITED1, CLK3, CLMB, CLPTM1L, CLUL1, CLVS1, CLVS2, CLYBL, CMPK2, CMTM7, CMTM8, CNGA3, CNPY1, CNRIP1, CNTNAP2, COL12A1, COL16A1, COL18A1, COL1A1, COL25A1, COL26A1, COL27A1, COL2A1, COMTD1, COPZ2, COX4I1, CPAMD8, CPN2, CRB1, CRISPLD2, CRYBA2, CRYBG2, CTCFL, CTNNA2, CTSH, CTTNBP2, CYP19A1, CYP26B1, CYP27C1, CYP2R1, CYP8B1, CYRIA, CYTH4, CYTIP, DAB2IP, DAP, DAPK2, DCDC2, DDAH1, DDX1, DEFB135, DGAT2, DGCR6L, DGKG, DHX35, DIP2B, DIP2C, DIPK1B, DIPK2B, DISP3, DLG2, DLG3, DLGAP1, DLGAP3, DLGAP4, DLL1, DLX5, DMBX1, DMRTA2, DNAAF11, DNAH14, DNAH6, DNER, DOCK3, DOCK9, DPYSL5, DRD2, DSCAML1, DSP, DTNBP1, DUSP22, DUSP23, DUSP9, DYNC1I1, DYNLL2, DYNLRB2, DYNLT5, DYSF, E2F6, EBF2, EDA, EDARADD, EFCAB5, EFCAB6, EGFL7, EGFLAM, EGR3, EGR4, EHD3, ELAC2, ELMO1, ELOVL3, ELOVL7, EMILIN2, EML5, EMP2, EMX1, EN1, ENDOV, ENOX1, ENPEP, EOMES, EPAS1, EPB41L1, EPB41L4B, EPHX2, ERC2, ERICH6, ESPN, ESRRB, ETNK1, ETNPPL, ETS2, EVI5L, EXD3, EXOC6B, EXTL1, F10, F8, FA2H, FAAH, FAHD2B, FAM107A, FAM107B, FAM117A, FAM120B, FAM161A, FAM163A, FAM167A, FAM178B, FAM184B, FAM241B, FAM53A, FAM78A, FBN1, FBN3, FBP2, FBRSL1, FCN2, FER1L6, FERMT1, FEV, FGF13, FGF9, FGFR2, FGFR3, FGFRL1, FHAD1, FIBCD1, FICD, FIGNL1, FIGNL2, FLT4, FLYWCH1, FMNL1, FMNL3, FMO1, FMOD, FNBP1L, FNDC1, FOXD3, FOXL1, FOXN4, FOXP2, FRMD4A, FRMPD1, FSTL1, FTCDNL1, FUT4, FXYD6, FZD2, GABBR2, GABRR1, GADD45G, GADL1, GALNT16, GALNT18, GALNT9, GALNTL6, GATA2, GBGT1, GCLM, GDNF, GDPD5, GFPT1, GFRA2, GGTA1, GINS3, GLB1L2, GLIS1, GLT8D2, GNAL, GNAO1, GNAT1, GNGT2, GPC5, GPIHBP1, GPR68, GRAMD2A, GRIA4, GRID2IP, GRIK4, GRIK5, GRIN1, GRK1, GRM1, GSC, GSTK1, GSX1, GUCY1A2, GUCY2D, HAPLN2, HDAC4, HEG1, HELT, HES2, HEYL, HHAT, HID1, HJURP, HK1, HK2, HLA-B, HLX, HMCN1, HMGB3, HMGXB4, HMX3, HNF1B, HOXB13, HPCAL4, HRK, HS6ST3, HSBP1, HSD11B2, HSPH1, HTR1B, HTR2A, HTR2C, HTR4, HTR7, HUNK, HYDIN, ICAM5, ICOSLG, ID4, IDH2, IER3IP1, IFI6, IFNAR1, IFT27, IFT43, IGDCC4, IGF2BP1, IGF2R, IGFBP4, IGSF11, IGSF22, IGSF9B, IKZF3, IL2RA, IL33R, INPP5A, INSIG1, INSM2, INSR, INTS8, IRAG1, IRAK3, IRS4, ITGA11, ITGA9, ITGBL1, JAK3, JPH4, JRK, KANK3, KCNAB1, KCNB1, KCNC1, KCND2, KCNH4, KCNH5, KCNH6, KCNIP1, KCNIP3, KCNJ4, KCNJ5, KCNK10, KCNK13, KCNK15, KCNK6, KCNMA1, KCNN1, KCNN2, KCNN3, KCTD8, KDM8, KHDRBS3, KIAA1217, KIF26B, KIF5C, KIRREL2, KIRREL3, KLF1, KLF15, KLF4, KLRG2, KMT5B, KREMEN2, KSR2, L1CAM, LAMA3, LANCL3, LBX1, LDLRAD4, LEUTX, LGI3, LGR6, LHPP, LHX1, LHX2, LHX4, LHX5, LHX6, LHX9, LINGO1, LIPC, LIPT2, LMF1, LMO1, LMX1B, LNX1, LPO, LRFN5, LRMDA, LRP2, LRRC3C, LRRC71, LRRK1, LSM14B, LYPD6, LYZL6, LZTFL1, MAD1L1, MAFF, MAGEL2, MAMDC2, MAN2B2, MAP6, MAPK8IP2, MAPKAPK3, MARCHF4, MC5R, MCF2, MCOLN2, MDGA1, MEGF10, MEGF11, MELK, MELTF, MESP1, METTL22, MEX3B, MFSD1, MGST1, MICAL2, MIER3, MLLT1, MLPH, MLYCD, MMP15, MMP17, MMP2, MMP28, MOB2, MOB3B, MOGAT1, MPHOSPH10, MPP1, MRGBP, MRPS22, MSX1, MTLN, MTMR6, MUC12, MVB12B, MYB, MYBPC2, MYCL, MYCN, MYH10, MYLIP, MYO15B, MYO16, MYO1D, MYOM2, MYRIP, NAGK, NALCN, NCALD, NCAM2, NCBP3, NCK2, NCKAP5, NCOA5, NDRG4, NEFH, NELFCD, NELL2, NET1, NEURL1, NEURL3, NEUROD1, NEUROG1, NEUROG2, NFAM1, NFIL3, NGFR, NIN, NINL, NKAIN1, NKAIN2, NKX2-1, NKX2-2, NKX2-3, NKX3-1, NLRP11, NMNAT2, NOD2, NOG, NOTCH3, NOTCH4, NOTUM, NPAS1, NPAS3, NPAS4, NPPC, NPR3, NPTN, NPTX1, NPTX2, NPTXR, NR1H4, NR2E1, NR4A3, NR5A2, NRBP2, NRXN1, NRXN2, NRXN3, NSG1, NT5M, NTN1, NTN4, NTNG1, NTNG2, NTSR1, NWD1, NWD2, NXN, OAT, OBSCN, OCA2, OGDHL, OLFM2, ONECUT1, OPCML, OPRL1, OPRM1, OR1F1, OR2V2, OSBPL2, OSR1, OTOF, OTP, OTULINL, P2RX5, PACRG, PAGE5, PAIP2B, PALM, PALM2AKAP2, PAPOLG, PAPPA2, PAQR5, PARM1, PAX2, PAX5, PAX9, PBX3, PCDH1, PCDHB1, PCOLCE2, PCSK5, PDCD6IP, PDE11A, PDE1C, PDE2A, PDE3A, PDE3B, PDE4B, PDE4C, PDE4D, PDGFRA, PDHA1, PDIA6, PDZD2, PDZRN4, PEBP4, PELP1, PEPD, PER2, PEX10, PEX5L, PGPEP1L, PHACTR1, PHACTR3, PHC1, PHF21B, PHOSPHO1, PIGZ, PITX2, PKD1L1, PKDCC, PKHD1, PKNOX2, PLA2G7, PLAU, PLB1, PLEKHH1, PLXDC1, PLXDC2, PLXNA1, PLXNC1, PMP22, POGK, POU2F3, POU3F1, POU4F2, POU6F2, PPARA, PPM1H, PPP1R1B, PPP1R42, PPP4R4, PRDM12, PRDM13, PRDM6, PRKCA, PRKCD, PRKCZ, PRKG1, PRKN, PRLR, PRMT2, PROKR1, PROZ, PRSS22, PRTN3, PSD2, PSD4, PSMA5, PSMB2, PTCHD1, PTH1R, PTPN5, PTPRC, PTPRM, PTPRN, PTPRO, PTPRR, PTPRU, PTTG1IP, PYY, QSOX2, RAB20, RAB3C, RAB3IL1, RAB3IP, RAB6B, RAD21L1, RAD54L2, RAET1G, RAET1L, RAMP1, RAP1GAP, RAPGEF4, RASGEF1B, RASGEF1C, RASGRP1, RASGRP2, RASGRP3, RBFOX3, RBM17, RBM19, RCSD1, REEP1, REPS2, RET, RFPL2, RGCC, RGS9, RHEB, RHPN1, RIIAD1, RIMKLA, RIMS1, RIN3, RIPPLY2, RMDN2, RNASE2, RND1, RNF145, RNF180, RNF222, RNF8, ROBO1, ROBO3, ROPN1L, ROR1, RP1L1, RPRML, RPS24, RPS6KA4, RRBP1, RSL24D1, RSPH1, RSPH14, RSPO3, RTN4RL1, RTN4RL2, RXRA, RYR1, RYR2, S1PR3, SAMD11, SAMD5, SAP130, SBK1, SCARA5, SCHIP1, SCML1, SCN4B, SCN8A, SCRT1, SDHAF1, SDK1, SDK2, SEC14L5, SEL1L, SELENOV, SEMA3F, SEMA4A, SEMA4F, SEMA5B, SEMA6D, SERINC2, SERPINE2, SEZ6L, SFMBT2, SFSWAP, SGSM1, SH2D3C, SH3BGR, SHANK3, SHISA7, SHROOM2, SIDT1, SIM1, SIX2, SLC12A5, SLC14A2, SLC15A1, SLC16A9, SLC17A7, SLC17A9, SLC1A2, SLC22A17, SLC22A8, SLC24A2, SLC24A3, SLC25A21, SLC25A26, SLC29A3, SLC2A1, SLC2A14, SLC2A4, SLC31A2, SLC32A1, SLC35C1, SLC35D3, SLC35F1, SLC35F3, SLC35H1, SLC38A3, SLC38A4, SLC39A11, SLC43A1, SLC44A5, SLC46A3, SLC52A3, SLC5A7, SLC6A3, SLC6A4, SLC6A6, SLC7A14, SLC7A5, SLC8A1, SLC8A2, SLC9A2, SLC9A4, SLC9C1, SLCO4A1, SLFN11, SLFN12L, SLFN5, SLIT1, SLITRK2, SMAD6, SMAD7, SMARCD3, SMPD3, SNCB, SNPH, SNTB1, SNTG2, SNX20, SNX7, SORD, SOWAHB, SOX8, SP2, SP6, SP8, SPAG17, SPON1, SPON2, SPRING1, SPSB1, SPSB4, SPTB, SPTBN4, SRC, SRGAP3, SRL, SRPRB, SSU72, ST6GAL1, ST8SIA6, STAB2, STARD8, STAT4, STK32C, STK35, STOX2, STUM, STXBP6, SUGCT, SULT1C3, SURF6, SUSD4, SV2B, SYBU, SYNPO2, SYT7, TACC2, TAF4, TAFA2, TAL1, TBX20, TCAIM, TDRD5, TDRKH, TEDC1, TEKT1, TEKT5, TENT5C, TEX14, TEX22, TEX35, TFAM, TFCP2L1, TGFBR3, TGIF2, THRB, TIPE3, TLE3, TLL2, TLR2, TLR5, TMA16, TMC2, TMED9, TMEFF2, TMEM121, TMEM151B, TMEM18, TMEM185A, TMEM200C, TMEM229B, TMEM243, TMEM250, TMEM255B, TMEM266, TMEM47, TMEM54, TMEM59L, TMEM63C, TMEM92, TMPRSS9, TNFSF12, TNK1, TNS4, TPCN2, TPM1, TPPP, TRAPPC3, TRIM28, TRIM31, TRIM55, TRIM67, TRNP1, TRPC7, TSGA10, TSPAN15, TSPAN17, TTBK1, TTC34, TTLL6, TTPA, TUB, TUBGCP3, TWIST2, UBAC1, UBE2G2, UBE2I, UBE3C, UBN2, UCK1, UGGT1, ULBP1, ULK1, UNC13B, UNC5B, UNC5C, UPK3A, USP14, USP2, USP6NL, VASH1, VGLL2, VPS37C, VPS53, VSTM2L, VSX2, VTCN1, VWA3B, VWA5B2, WAS, WBP2NL, WDR1, WDR33, WDR88, WFS1, WNT11, WNT3, WNT3A, WNT5B, WNT6, WNT7B, WSCD1, XDH, XIRP1, XIRP2, XKR6, YPEL2, YTHDF1, ZBTB14, ZBTB21, ZBTB40, ZBTB43, ZBTB7C, ZC3H18, ZCCHC12, ZDHHC11, ZDHHC4, ZFP41, ZFPM1, ZFYVE28, ZHX2, ZNF185, ZNF19, ZNF211, ZNF250, ZNF275, ZNF287, ZNF484, ZNF488, ZNF624, ZNF638, ZNF678, ZNF792, ZNF831, ZNF853, ZSCAN2, ZZEF1

Column: 401_2017_1783_MOESM3_ESM.xlsx-Online_Resource_3-Unnamed_9
Caption: Supplementary material 3 (XLSX 208 kb)
Genes (736): ABCF3, ABTB2, ACADL, ACE, ACER2, ACOT2, ACSM1, ACSM3, ACTG1, ACVR1, ADAM7, ADAMTS15, ADAMTS20, ADAP1, ADGRG6, ADGRL1, AGPAT2, AGPAT3, AGTR1, AKT3, AKTIP, ALDOB, AMIGO1, AMIGO2, ANGPTL4, ANK3, ANKRD33B, APC2, APPBP2, AQP3, ARG2, ARL4C, ARL9, ARMC9, ARMCX4, ASAH1, ASB2, ASNS, ASPHD2, ATP13A4, ATP8B3, B4GALT1, BAHD1, BAIAP3, BBC3, BCDIN3D, BFSP2, BICD1, BLCAP, BMP4, BMPR1B, BMS1, BOD1, BRWD3, BTG3, C11orf58, C11orf96, C19orf12, C1D, C1QL1, C1orf159, CA4, CACNB2, CADM2, CALB1, CAP2, CATSPERB, CBLL1, CBX7, CCDC110, CCDC178, CCDC39, CCDC6, CCDC66, CCDC74A, CCDC93, CCN5, CCNE1, CCSER1, CD53, CD7, CD81, CD9, CD99L2, CDC20B, CDC42EP5, CDC7, CDH6, CDH8, CDHR2, CDK20, CDS1, CDYL, CEBPB, CEBPE, CELF6, CENPA, CEP128, CEP162, CEP192, CEP295, CEP350, CERK, CFAP144, CFAP161, CFAP263, CFAP299, CFAP300, CFAP58, CHST2, CISH, CITED4, CLDN10, CLDN12, CLDN9, CLEC11A, CLPP, CLSTN3, CNOT10, CNTN4, CNTN5, COL13A1, COL4A4, COL8A1, COMMD6, COPS9, CORO2B, COX16, CPE, CPEB2, CPED1, CPNE4, CPNE8, CPS1, CPVL, CRLF1, CRPPA, CRY1, CSNK2A2, CSPG5, CTDSP2, CTNNA3, CUL3, CWF19L2, CXCL13, CXXC5, CYP4V2, CYRIB, CYYR1, DACH1, DAGLA, DBX2, DDX11, DDX18, DDX60, DEDD2, DEPDC1B, DGKH, DGKI, DGKZ, DHX58, DIO2, DIRAS1, DIS3L2, DISP2, DKK3, DLL4, DNAH11, DNAI3, DORIP1, DPY19L2, DRAM1, DUSP10, DYNC2I1, DYRK3, EEF2KMT, EFHD1, EFNA3, EHHADH, EIF4E3, EIF4EBP2, EIF5, EIF5A2, ELMO2, ELMOD2, ENHO, ENPP2, ENTPD8, EPHA6, EPHB6, ERCC6, ERICH1, ESR1, ESX1, ETS1, ETV7, EXOC3L4, EXPH5, FAH, FAM131C, FAM171A1, FAM181B, FAM193B, FAM78B, FAM81A, FAM89A, FBXO21, FBXO39, FCGR2A, FGF12, FGF5, FHIP1A, FHIT, FIBIN, FIGLA, FLRT2, FMN1, FOXJ2, FOXJ3, FOXO3, FRAS1, FSTL5, FXR1, FYCO1, FZD8, GADD45B, GAGE10, GALNT2, GATD3, GBP1, GBP7, GCFC2, GFM1, GHR, GHSR, GIN1, GIP, GIPR, GJB3, GLDN, GLIPR1, GLUD1, GM2A, GMNC, GNAS, GNPAT, GPATCH2L, GPC3, GPR137B, GPR148, GPR156, GPR158, GPR63, GPRC5B, GPT2, GRAMD4, GRB7, GRID2, GRM8, GUCY1A1, GUK1, HACD1, HACD2, HAP1, HAPLN1, HAUS7, HCN2, HDAC9, HDGFL3, HELZ, HERPUD2, HES7, HFE, HHEX, HIF3A, HLA-E, HLTF, HNMT, HNRNPF, HOXC13, HPS1, HPS3, HPSE, HSD17B3, ICE1, ID3, IKBKB, IL11, IL17RD, IL1R2, IL36A, INCENP, INO80, INO80C, INPP4A, INPP4B, INSIG2, IQUB, IRF4, ISG20, ITM2C, IYD, JHY, JPH1, KBTBD8, KCNH1, KCNH7, KCNH8, KCNT2, KCTD18, KDM3A, KDR, KISS1R, KLC3, KLHL26, KLHL27, KLHL32, KLRF1, KPNA2, KREMEN1, KYNU, LAMB2, LAMP1, LANCL2, LDAH, LDHB, LDLRAP1, LGMN, LIAT1, LIG4, LIN7A, LINGO2, LIPH, LMNTD1, LMO2, LRATD1, LRIF1, LRRC27, LRRC75A, LRRTM3, LSR, LTO1, LYNX1, LYPD3, MACROD2, MAGEC2, MAGI2, MAPK8IP1, MARCHF1, MARK4, MAST4, MATN4, MB21D2, MCIDAS, MCM4, MCOLN3, MECOM, MED10, MEGF8, MEIG1, METTL16, METTL17, METTL9, MGLL, MIB1, MICA, MICB, MIMS2, MIPOL1, MKS1, MLIP, MLLT3, MMD, MME, MMP25, MOCS1, MOG, MPPE1, MRPL11, MRPL13, MRPL19, MRPL3, MRPS33, MRPS5, MSANTD3, MSTO1, MTHFD2L, MTIF3, MTMR9, MTR, MUC21, MX1, MZT1, N4BP1, NAA30, NAF1, NALF2, NAMPT, NEK3, NEK5, NELFA, NFATC4, NFIA, NFYB, NGEF, NHERF2, NIBAN3, NIM1K, NOAZFP, NOM1, NOX3, NPNT, NPW, NQO2, NRGN, NRN1, NRROS, NTMT2, NUDT7, NXPH1, NXT1, OLFM3, OR10AD1, OR6S1, ORC5, OS9, OTUD1, OTULIN, PAM, PANK3, PARD3B, PARL, PARP11, PARVA, PAX3, PCCB, PCDH19, PCDH8, PCGF3, PCLO, PDE9A, PDGFB, PDGFD, PDGFRL, PDLIM2, PDRG1, PEX5, PFKP, PHF2, PHYH, PIGG, PIK3C2G, PIK3R4, PINX1, PIP4K2A, PITRM1, PLA2G4C, PLD4, PLEKHB2, PLEKHF1, PLK5, PLSCR2, PNPLA6, POLR2A, POLR3H, POMGNT2, POP4, PPARG, PPP2R5C, PRCD, PRDM14, PRDM4, PRELP, PREX1, PRKCH, PRPF18, PRPS2, PRRT4, PRSS27, PRTG, PSMA1, PSMC1, PTDSS1, PTGS2, PTPRB, PTPRF, PTX3, PWP1, RAB11FIP5, RAB18, RADIL, RAG2, RAI14, RALYL, RAMP2, RAP1GAP2, RBM24, RBPMS2, RCN2, REEP6, REV1, RFC1, RFX8, RGL3, RGS7, RHBDL3, RHOJ, RICTOR, RIMKLB, RIT2, RLF, RNASE12, RNASEH2C, RNF146, RNF216, RNGTT, ROBO2, RPA1, RPF1, RPIA, RPL39L, RPP21, RPRM, RPS6KA6, RRAGB, RRP15, RSAD2, RUNDC3B, RUNX3, RXFP1, SAGE1, SAT1, SATB1, SAXO5, SBSPON, SCML4, SCN2A, SCN9A, SCOC, SCRIB, SDSL, SEMA6B, SERPING1, SERTM1, SESTD1, SGK1, SGPP2, SH3BP2, SH3BP5L, SH3GLB1, SH3TC2, SHCBP1L, SHISAL1, SIKE1, SIT1, SIX3, SIX6, SKAP1, SKIC8, SKOR1, SLC12A7, SLC15A4, SLC16A14, SLC19A1, SLC22A5, SLC23A2, SLC25A1, SLC25A10, SLC25A36, SLC25A39, SLC28A2, SLC29A4, SLC2A6, SLC30A10, SLC30A3, SLC35F2, SLC35F5, SLC37A1, SLC39A8, SLC41A3, SLC44A3, SLC47A1, SLC4A10, SLC60A1, SLC66A3, SLCO1B1, SLCO3A1, SLCO6A1, SLIT2, SLITRK3, SMARCE1, SMCO4, SNAI2, SNAI3, SOCS2, SOX5, SPATA7, SPATC1L, SPC25, SPI1, SPOCK1, SPR, SPTA1, SPX, SQOR, SRD5A3, SRSF6, SRXN1, SSC5D, ST6GALNAC3, ST7, ST8SIA1, STMN2, STPG2, STRAP, STT3B, STXBP1, SUSD6, SYCE3, SYN1, SYPL2, SYTL3, TAF9B, TAT, TBC1D15, TBC1D4, TBL1X, TCAF1, TCF3, TEK, TENT5D, TERT, TEX9, TFEB, THOC1, THSD1, TIAM1, TJP2, TMC1, TMEM132A, TMEM145, TMEM17, TMEM232, TMEM33, TMEM52, TMEM74, TMTC1, TMTC4, TNFAIP3, TNS3, TOPBP1, TOR1B, TPGS1, TPK1, TPRA1, TRAF3, TRAK1, TRAPPC8, TRAPPC9, TRDN, TREH, TRIM2, TRMT10C, TRPC5, TRPM8, TSC1, TSN, TSPAN12, TSPAN7, TTC12, TTC29, TTL, TTN, TUBB2B, TXNRD3, TYW1B, UBE2F, UBE2V2, UBLCP1, UHMK1, ULBP3, ULK4, UNC13A, UQCC4, UQCRB, UQCRFS1, URI1, USH2A, USP10, USP48, UTP20, VANGL1, VAPA, VAPB, VCAN, VEPH1, WASHC3, WDR13, WIF1, WIPI2, WNK1, WNT10A, WNT4, XAF1, YARS2, ZBBX, ZBTB16, ZBTB8B, ZBTB9, ZC4H2, ZCCHC14, ZFAT, ZNF114, ZNF133, ZNF14, ZNF175, ZNF22, ZNF23, ZNF232, ZNF25, ZNF253, ZNF30, ZNF334, ZNF33B, ZNF37A, ZNF485, ZNF560, ZNF622, ZNF641, ZNF711, ZNF778, ZNF804A, ZNF846, ZNF879, ZSCAN1, ZYG11A

Column: 401_2017_1783_MOESM3_ESM.xlsx-Online_Resource_3-Unnamed_10
Caption: Supplementary material 3 (XLSX 208 kb)
Genes (247): A1BG, ABCC8, ABCG1, ABTB3, ACP7, ADCY2, ADGRB1, ADGRF5, ADRA1B, ALDH1L1, ALOXE3, AMER2, AMER3, ANKRD55, ANXA6, ARID3C, ARK2C, ARSD, ASS1, ATP10A, ATP11A, ATP8A2, ATP8B4, AVPR1A, B3GAT1, BARX1, BARX2, BATF2, BICC1, BMP2, BMP7, BOK, BRS3, BRSK2, C12orf42, C1QL2, C5orf63, CACNA1D, CADM3, CAMK2B, CCDC3, CCDC30, CD96, CDH22, CDH4, CDHR1, CFAP46, CHRDL2, CHRM1, CNTFR, CNTN1, COL22A1, COL5A1, COL6A1, CR1L, CRHR1, CXCL14, CYP1A2, CYP24A1, DAB1, DBH, DCLK1, DGKK, DIRAS2, DNAH17, DNAH8, DNAH9, DRC11, DRGX, DSCAM, DTX1, ECEL1, EEF1A2, EFEMP1, ELFN2, ENTREP1, EPHA10, EPHB1, ERG, ESYT3, FAM180A, FAM194C, FAM20A, FEZF2, FFAR4, FGD3, FOXB2, FOXC2, FOXD4L1, GFPT2, GPR39, GREB1, HDAC11, HOPX, HPSE2, HS3ST3B1, IGFBPL1, IL10RA, INHBB, INSYN1, INSYN2B, JAKMIP1, JPH2, KCNK12, KCNK5, KCNS3, KCTD12, KIF12, KIF1A, KIF6, KLHL6, KRT39, KRT77, LAMA1, LAMC3, LMX1A, LRRC15, LRRC4B, LY6H, LYPD1, MATK, MCF2L, MDH1B, MEOX1, MLC1, MOBP, MOV10L1, MST1R, MTSS1, MVK, MYH11, MYH14, MYMK, MYOM3, MYT1, NBPF6, NEFL, NFATC2, NIPAL1, NKAIN3, NKD1, NKD2, NKX2-5, NMNAT3, NT5C1A, NTM, NTRK2, OAS2, OPRD1, OR52K1, OXGR1, PAX1, PAX7, PCK1, PCSK9, PDE8B, PDZRN3, PIK3R6, PLA2G4D, PLCG2, PLD5, PLEKHA7, PPP1R3G, PREX2, PRIMA1, PRKAG2, PRKCB, PRODH, PROK2, PROM1, PRR5, PSTPIP2, PTGIS, PXDN, RAI2, RDM1, REM1, RGR, RGS7BP, RIC3, ROR2, RUFY4, RXRG, RYR3, SARDH, SCEL, SCN5A, SCNN1G, SEC14L3, SERPINA12, SFRP1, SGCG, SHANK2, SIRPA, SLC27A2, SLC43A3, SLC5A5, SLC9A3, SLIT3, SMYD1, SNCAIP, SNED1, SORCS2, SOX11, SOX14, SSTR2, STC2, SYN2, SYN3, SYNPR, SYT3, TAFA4, TBX1, TBX3, TENM4, TESC, TFAP2C, THNSL2, THY1, TMEM108, TMEM220, TMEM98, TMPRSS13, TMPRSS3, TNC, TNFSF9, TNS1, TP53I11, TRPC4, TRPM1, TRPV3, TSNARE1, TTLL2, UBE2QL1, UNC5A, UNC79, UNCX, VIPR1, WASF3, WDR27, WNT7A, WNT9B, WWC1, ZFP92, ZFR2, ZMAT4, ZNF804B

Column: 401_2017_1783_MOESM3_ESM.xlsx-Online_Resource_3-Unnamed_11
Caption: Supplementary material 3 (XLSX 208 kb)
Genes (63): ACY3, ADORA1, AKR1C4, ARHGAP36, ARPP21, BASP1, C19orf81, C1orf87, CCR1, CHODL, CPPED1, CXCL12, DEFB134, DEUP1, DMBT1, DNAH12, DNAH5, DUSP26, EFHC2, EHF, EXOC3L1, FCMR, GABRE, GABRG3, GAD2, GPR150, GRK3, HES5, IMPG1, JAML, KCNG1, KCNQ5, KCNU1, KHDC1, KIR2DL1, LIX1, MKX, MYF6, NALF1, NECAB1, NEXMIF, NKX2-6, NPY2R, NR0B1, NRSN1, PCSK1N, PRDM11, QPRT, ROPN1, SBK3, SCN11A, SNTG1, SPTLC3, TDRP, TMEM229A, TP63, UPK1A, VGLL3, VMA22, ZBTB11, ZBTB49, ZKSCAN7, ZNF385D

Column: 401_2017_1783_MOESM3_ESM.xlsx-Online_Resource_3-Unnamed_12
Caption: Supplementary material 3 (XLSX 208 kb)
Genes (626): ABCA8, ABCC2, ACADVL, ACAP1, ACOT12, ACOT13, ACOX2, ACSBG1, ACTL10, ACTR1A, ADAMDEC1, ADH7, ADHFE1, ADO, ADPGK, AEBP1, AFM, AGAP3, AGR2, AHNAK2, AKR1B1, ALDOC, ALG2, ALPK2, AMDHD2, AMHR2, AMPD3, ANAPC10, ANKEF1, ANKMY2, ANKRD16, ANXA3, AP3S1, APEX1, APOBEC3H, AQP2, AQP5, ARHGAP32, ARHGDIA, ARHGDIB, ARHGEF39, ARL17A, ARPC4, ASIC4, ASIP, ATP2B1, ATP5MK, ATP5PB, ATP6V1F, ATRAID, AVEN, B3GNT8, B4GALT2, BAALC, BANF1, BCKDHA, BEND7, BIN2, BMP15, BNIP5, BPNT1, BRD8, C10orf90, C11orf16, C17orf100, C17orf78, C19orf73, C1orf105, C1orf174, C1orf226, C1orf54, C20orf141, C2CD4D, C4orf17, CA14, CABYR, CAPN9, CARD6, CASQ1, CATSPER1, CATSPERZ, CBX3, CCDC116, CCDC122, CCDC137, CCDC191, CCDC70, CCL24, CCL5, CCS, CD160, CD2, CD207, CD69, CD74, CDCP1, CDH10, CDHR3, CDK18, CELA1, CELSR2, CENPK, CEP290, CEP57L1, CFAP141, CFAP184, CFHR1, CFHR2, CFHR3, CGB1, CHI3L2, CHPF2, CHRNA1, CIAO2A, CIBAR1, CISD1, CLCA1, CLDN2, CLDN4, CLDN7, CLHC1, CNIH2, CNOT7, COA3, COG8, COL1A2, COL7A1, COPE, COPS6, COQ9, CPA6, CPO, CPT1C, CRISP1, CRTC2, CSRP3, CTSE, CTTNBP2NL, CUL4A, CUTA, CXCL5, CXCL8, CYB561D2, CYGB, CYP2S1, CYP3A5, DALRD3, DARS2, DCAF13, DCAF8L1, DCN, DCTN1, DCUN1D2, DDIT3, DDN, DEFB113, DGAT2L6, DHRS1, DHX29, DHX32, DMRTA1, DNAH1, DNAI7, DNAJB14, DNAJC16, DNAJC30, DOK6, DPM3, DRC10, DUS4L, DYNLT2, DZANK1, ECE2, EEF1AKMT3, EFNA4, EFTUD2, EHBP1L1, EIF2A, EIF5B, EIPR1, ELANE, EMC8, EMC9, ENOSF1, EPCAM, ERCC8, ERLEC1, F2RL2, FABP6, FAM162A, FAM167B, FAM24B, FAM86B2, FANCB, FANK1, FASTKD3, FASTKD4, FBXL6, FBXO43, FERMT3, FGF22, FGL2, FKBPL, FLNC, FLOT2, FMR1NB, FNDC7, FOXD2, FOXJ1, GABRB2, GABRG2, GAL3ST4, GASK1B, GCG, GCHFR, GCM1, GDAP2, GDF5, GGT1, GGT5, GGT6, GID8, GJA5, GLYATL3, GNAT3, GNRHR, GOLGA6L10, GOLGA8A, GPAA1, GPANK1, GPNMB, GPR137C, GPR37L1, GPRC5A, GPS1, GRAMD1B, GRM7, GSTCD, GTF2A1L, H2AC18, H2AX, H2BC17, H3C10, H3C2, H3C8, HADHB, HAUS2, HEMK2, HGH1, HIC1, HIC2, HORMAD2, HOXA4, HOXA9, HOXB6, HOXB8, HOXC5, HOXD11, HPS5, HS2ST1, HSD17B8, HSD3B7, HTATIP2, HYAL4, ICAM1, ICAM3, IFIT1B, IGFL3, IGIP, IGSF1, IKBIP, IL21, IL26, IL33, IL36R, IMMP1L, IMP4, IMPDH2, INHA, INHBE, INPP5K, ITGB7, JSRP1, KCNAB3, KCNE5, KCNN4, KCNS1, KCTD9, KDM4D, KIAA1328, KIN, KLC4, KLHDC8A, KLHL1, KLHL28, KLHL40, KLRB1, KLRC1, KLRC3, KLRC4, KRT18, KRT7, KRTCAP2, L2HGDH, LAMB3, LAT2, LCN15, LCTL, LEMD1, LEPR, LGALS2, LILRA2, LIPI, LIPT1, LMCD1, LMLN, LNP1, LPXN, LRRC17, LRRC39, LRRC72, LUM, LYAR, LYRM1, LYSET, LYZ, MACC1, MAF1, MAN2B1, MATCAP1, MC1R, MED20, METTL21C, METTL25, MGARP, MLX, MMAB, MMRN2, MPDU1, MPP4, MRC1, MRE11, MRPL21, MSC, MTERF3, MVP, MYG1, MYO1B, MZT2A, NAA15, NADSYN1, NAT9, NBPF11, NDUFA1, NDUFAF7, NDUFAF8, NDUFB10, NDUFB3, NDUFS3, NEU1, NFKBIB, NHLH1, NHLRC2, NHLRC3, NHLRC4, NIPAL4, NKIRAS1, NMRK1, NOA1, NOMO3, NSMCE1, NUDCD2, NUDT22, NUDT6, NUP37, NXNL1, NXPE1, NYAP2, OCM, ODR4, OLFML3, OPRPN, OR11H4, OR4A47, OR4L1, OR5AK2, OR6Y1, OSM, P3H3, P3H4, PADI3, PALM2AKAP2, PALMD, PARG, PAX8, PBXIP1, PCDHA13, PCDHGA10, PCDHGA6, PCDHGB1, PCDHGC5, PCED1A, PDE6A, PDZD7, PEX13, PF4V1, PFKFB4, PFN1, PHF7, PHOSPHO2, PHYHIP, PIGP, PIK3CG, PKD2L2, PLAAT2, PLCD4, PLOD3, PLVAP, PMPCA, PMS2, POLD2, POLG2, POLR1H, POM121L2, PPEF1, PPIL6, PPM1N, PPP1R14A, PREPL, PRICKLE4, PRIMPOL, PSENEN, PSME2, PSRC1, PTCD1, PTCD3, PTPN7, PUM2, PURG, PWWP3B, PYM1, QNG1, RABL2A, RAD17, RANGRF, RARS2, RC3H1, RDH10, RECQL4, RENBP, RFTN2, RGS13, RGS21, RGS8, RHAG, RHOH, RHOXF2, RNASE6, RNF144A, RNF170, RNF207, RNF25, RNF41, RO60, RPL19, RPL23A, RPL36, RPL7A, RPUSD1, RTN4IP1, RUSC1, RWDD3, RWDD4, RXRB, S100A4, SARS2, SATL1, SAXO2, SCNN1A, SCUBE3, SDHAF2, SELENOI, SELENOP, SERF2, SERP2, SERPINA5, SERPINF1, SERPINI1, SEZ6L2, SFRP2, SGSH, SH3BGRL3, SHMT2, SKA3, SKIC3, SLC16A5, SLC17A2, SLC18A1, SLC25A11, SLC26A4, SLC35B2, SLC38A11, SLC49A4, SLC5A4, SLC67A1, SLCO1A2, SLITRK2, SLITRK6, SMC6, SMIM5, SMN1, SNCG, SNRNP40, SNRPD2, SOWAHD, SOX18, SPAG7, SPAG8, SPATA17, SPINK5, SPINK6, SPINK7, SPRTN, SPTBN5, SSR4, ST7L, STING1, STOML1, STOML3, SULT6B1, SUPT20HL2, SYCE2, SYNC, SYTL5, TACC3, TACSTD2, TAF10, TAF8, TAFA3, TAGLN3, TAS2R39, TBCK, TBX19, TCAF2, TCF23, TEDDM1, TEX19, THAP11, THAP5, THEM6, THPO, TLCD2, TM4SF19, TM4SF4, TMC8, TMEM156, TMEM182, TMEM184A, TMEM208, TMEM222, TMEM223, TMEM256, TMEM63B, TMEM68, TMEM91, TMIGD2, TMT1B, TMX2, TNF, TNFAIP2, TNFRSF10B, TNFRSF9, TNFSF13, TNFSF13B, TNFSF18, TOR4A, TP53, TP53TG5, TPTE2, TRIAP1, TRIM23, TRIP6, TRMT1L, TSPO2, TTC9B, TTI1, TUBA4A, TUBD1, TYR, TYRP1, TYW1, UBL4A, UCKL1, UGT1A9, UPK3B, UPP1, UQCRHL, USP20, UTP15, VCP, VPS9D1, WASHC1, WBP1, WDHD1, WDR83OS, XRCC6, ZBED8L, ZBTB25, ZDHHC3, ZFYVE21, ZNF124, ZNF277, ZNF32, ZNF34, ZNF354C, ZNF382, ZNF454, ZNF473, ZNF595, ZNF626, ZNF736, ZNF791, ZNF883, ZNF90, ZNFX1, ZP3

Column: 401_2017_1783_MOESM3_ESM.xlsx-Online_Resource_3-Unnamed_13
Caption: Supplementary material 3 (XLSX 208 kb)
Genes (477): ABCB11, ABCC11, ACOT4, ACSM6, ACTL6B, ACTL7B, ACVRL1, ADAM32, ADAMTS5, ADCY1, ADCY7, ADCYAP1R1, ADRB3, AICDA, AKAIN1, ALAS2, ALB, ALDH3A1, ALDH8A1, ALS2CL, AMBP, AMPD1, ANKRD33, APCS, APOH, ASTL, ATP13A5, AURKC, AWAT1, BATF, BEST3, BGN, BHMT2, BLNK, BMP10, BST1, C10orf105, C11orf71, C1QTNF7, C1S, C1orf115, C1orf185, C6, C6orf132, C8B, CA6, CACNA2D4, CAGE1, CAMKV, CARD14, CATSPER3, CBY2, CCDC172, CCDC38, CCL11, CCL18, CCL19, CD101, CD177, CD1C, CD200R1L, CD5, CD6, CD79B, CDH17, CDO1, CDRT4, CDX1, CELA2A, CELA3B, CETN1, CETN2, CFAP45, CHAD, CIB3, CLDN17, CLDN5, CLEC3A, CLEC3B, CLPS, CLPSL1, CLRN3, CNGA4, COCH, COL8A2, COLEC11, CPA2, CPN1, CPXM1, CSF2, CSHL1, CST11, CST8, CSTA, CSTL1, CTAG1B, CXCR3, CXCR5, CYP17A1, CYP2C18, CYP2E1, CYP3A43, CYP4Z1, CYSLTR2, DAZL, DCDC1, DCX, DDC, DEFA1, DEFB116, DEFB118, DEFB129, DEGS2, DHRS2, DMRTC2, DNAAF1, DNAAF10, DNAJA4, DNAJB8, DNTT, DRC12, DROSHA, DRP2, DUOX1, DYDC2, ECHDC2, EDDM3B, EFS, EIF4E1B, ELF5, ENO4, ERVV-1, ETV3L, EVPLL, F2RL3, FABP2, FAM124B, FAM151A, FAM162B, FAM25A, FAM47E-STBD1, FBLL1, FCAMR, FCAR, FGA, FGD2, FKBP6, FN3K, FOXA3, FPR2, FUT6, G6PC1, GABRG1, GALNT3, GALR2, GARIN3, GAS2L2, GDPD4, GH2, GHRHR, GIMAP7, GJB7, GLOD5, GOLGA6L1, GOLT1A, GPR132, GPR15LG, GPR17, GPR25, GPR31, GPR50, GPR65, GPR88, GPX6, GRHL3, GRXCR2, GUCA2B, GYS2, H2AC25, HAO2, HAVCR1, HCAR2, HCN1, HLA-DQB1, HLA-DRB1, HLA-G, HNF1A, HOOK1, HPX, HRH4, HSD3B1, HSF5, HSFX1, HTR3C, IDUA, IGFBP1, IHH, ITIH4, JAKMIP3, KCNA7, KCND3, KCNE2, KCNMB1, KL, KLF17, KLRG1, KRT15, KRT20, KRT34, KRT35, KRT37, KRTAP1-3, KRTAP10-3, KRTAP12-2, KRTAP13-3, KRTAP5-2, KRTAP5-8, KRTAP5-9, KRTAP8-1, KRTDAP, LAIR1, LAMB4, LARP4B, LAT, LAYN, LCE1F, LCN10, LCN2, LCP2, LCT, LDHD, LDLRAD1, LDLRAD2, LGALS4, LGI1, LILRB4, LINGO4, LOXL4, LRP3, LRRC10, LRRC32, LRRC55, LRTM2, LTA, LY6E, LYLDT1, LYZL4, MASP2, MATN3, MEIOB, MEP1A, METTL24, MFAP4, MFAP5, MFSD6L, MMD2, MMP12, MOCS3, MRPL46, MRRF, MS4A6E, MSGN1, MT1A, MT1B, MT1F, MT1G, MUC17, MYADML2, MYF5, MYH3, MYH6, MYL1, MYL9, MYO7A, MYOG, MYOZ3, NANOG, NAT2, NAT8, NAV1, NHLH2, NICOL1, NKAPL, NKPD1, NLRC5, NLRP14, NLRP4, NLRP6, NOS3, NR1I2, NT5C1B, OAZ3, OLFML1, OR10C1, OR10J1, OR10P1, OR13C9, OR13D1, OR1A1, OR1K1, OR1L6, OR4C16, OR4C3, OR4K13, OR4K2, OR51E2, OR51F1, OR51G1, OR51S1, OR56B1, OR5AP2, OR5C1, OR5H2, OR6C70, OR6K2, OR6M1, OR6N1, OR7D2, OR7G2, OR7G3, P2RX6, P2RY6, PAGE1, PAGE4, PDE1A, PDE6C, PFKFB1, PGBD5, PGC, PICK1, PIGR, PKP1, PLA2G5, PLEKHG4B, PLIN1, PLPP7, PNCK, PNMA5, PNMA8B, PON3, POTEM, POU2AF1, PPEF2, PRB3, PRND, PROK1, PRPH2, PRPS1L1, PRR9, PRSS37, PRSS38, PRSS50, PRSS54, PSCA, PSG9, PSMB9, PTAFR, PTGDR2, PTGER3, PYCARD, QRICH2, RAB6D, RASL12, RBP4, RCVRN, RDH16, REG3A, RGS22, RGS9BP, RHEX, RIPK3, RNF112, RPTN, RSPO2, RTL9, SAA2, SACK1C, SAMD7, SBSN, SCG5, SCGB3A1, SCUBE2, SDR9C7, SERPINA1, SH2D1B, SHISA3, SIGLEC6, SIGLEC7, SIGLECL1, SIRPD, SLA, SLC10A2, SLC12A3, SLC15A3, SLC17A8, SLC18A2, SLC22A1, SLC25A52, SLC27A6, SLC28A3, SLC38A5, SLC46A2, SLC47A2, SLC4A5, SLC5A10, SLC5A9, SLC6A13, SLC7A3, SNX31, SORCS3, SPATA22, SPDEF, SPIC, SPINK9, SPMIP10, SPRR2A, SRGN, SRMS, SSTR4, ST6GALNAC1, STAG3, STKLD1, STRA8, SYNE3, TARP, TAS2R40, TAS2R7, TAS2R9, TBC1D10C, TBC1D3, TCEANC2, TERB2, TEX101, TEX55, TFF1, TH, THEM5, TKTL1, TLX2, TM6SF1, TMEM174, TMEM45B, TMEM52B, TMEM95, TMIE, TMPRSS5, TNNI3K, TPRX1, TRARG1, TRH, TRIM10, TRIM42, TRIM60, TRIML2, TRIP13, TSPAN11, TSPYL5, TTC21A, TUBA3C, TUBA4B, TXNDC8, UCMA, UGT2B10, UPB1, VAX1, VIL1, VNN1, WDR64, WFDC1, WFDC5, WFIKKN2, WNT2, ZAP70, ZCCHC13, ZIC3, ZNF503, ZP1

Column: 401_2017_1783_MOESM3_ESM.xlsx-Online_Resource_3-Unnamed_14
Caption: Supplementary material 3 (XLSX 208 kb)
Genes (62): ADAM28, ANKLE1, ATPSCKMT, C1QTNF5, C5AR1, CCDC148, CCL28, CERKL, CLDN1, CLEC10A, CLEC4C, CRHBP, CRYAA, CYP26A1, DNAJC15, EPSTI1, EQTN, FGF8, FMO4, FRMD7, GLI2, GMFG, GNA14, GPR179, KCNAB2, KCNE3, KCNH2, KNCN, LALBA, LIN52, LMOD1, LRRD1, LVRN, LY6K, M1AP, MC2R, MEST, MRPL32, MSH4, NPFFR2, NXNL2, OR52B2, PACSIN1, PEAR1, PLEKHA6, PNPLA7, PUS7L, RAB17, RASGRF2, RASL10B, S100Z, SELPLG, SH2D4A, SLC6A16, SORCS1, STAB1, TACR2, TEX26, TXNRD3, UPP2, WDPCP, XRCC4

Column: 401_2017_1783_MOESM6_ESM.xlsx-Online_Resource_6-Online_Resource_6_List_of_transcription_factors_changing_histone_marks_in_TG1-miR_compared_to_TG1
Caption: Supplementary material 6 (XLSX 12 kb)
Genes (202): ALX1, ARID3A, ARNT2, ATF6B, ATOH7, ATOH8, BACH2, BARX1, BARX2, BATF, BATF2, BHLHE22, BHLHE23, CDX1, CEBPB, CEBPE, CREB3L3, CREB5, DDIT3, DLX3, DLX4, DMRT1, DMRTA1, DMRTC2, E2F7, EBF4, EHF, ELF5, ERG, ESR1, ESRRG, ESX1, ETS1, ETV6, ETV7, FIGLA, FOXA2, FOXA3, FOXB1, FOXC1, FOXC2, FOXD2, FOXD4L1, FOXE1, FOXJ1, FOXJ2, FOXJ3, FOXN3, FOXO3, FOXP4, FOXS1, GATA4, GCM1, GCM2, GFI1, GLI2, GRHL1, GRHL2, GRHL3, GSX2, GTF3A, HAND2, HES1, HES5, HES6, HES7, HHEX, HIC1, HIC2, HIF3A, HMX2, HNF1A, HOXA4, HOXA9, HOXB1, HOXB6, HOXB7, HOXB8, HOXC13, HOXC5, HOXD11, INSM1, IRF4, IRF5, IRX1, IRX3, IRX5, ISL1, JDP2, KLF17, LEF1, LHX8, LMX1A, LRRFIP1, MAF, MECOM, MED20, MEOX1, MKX, MLX, MNX1, MSC, MSGN1, MXD4, MYF5, MYF6, MYOG, MYRF, MYT1, MYT1L, NANOG, NEUROG3, NFATC2, NFATC4, NFIA, NFYB, NHLH1, NHLH2, NKX1-2, NKX2-4, NKX2-5, NKX2-6, NKX2-8, NKX3-2, NKX6-1, NOBOX, NR0B1, NR1I2, NR4A1, NR5A1, ONECUT3, OTX1, PAX1, PAX3, PAX7, PAX8, PBX1, PHOX2A, PITX1, PITX3, PLAG1, PLAGL1, POU3F3, POU4F1, POU5F1B, PPARG, PRDM14, PRDM4, PRRX1, RFX4, RORB, RUNX3, RXRB, RXRG, SATB1, SIX3, SIX6, SNAI2, SNAI3, SOHLH1, SOHLH2, SOX1, SOX11, SOX14, SOX18, SOX5, SOX6, SP9, SPDEF, SPI1, SPIB, SPIC, TAF9B, TBX1, TBX18, TBX19, TBX3, TBX4, TCF3, TCF7, TFAP2C, TFEB, TFEC, TLX2, TP53, TP63, UNCX, USF2, VAX1, VAX2, ZBTB16, ZFPM2, ZIC1, ZIC3, ZIC5, ZKSCAN3, ZNF219, ZNF232, ZNF354C, ZNF423, ZNF521, ZNF711
